Paper: PMC9446550
Gene lists read by software from the paper's tables and supplementary files (Rummagene). Names were converted to human gene symbols, whatever the organism studied; row order is not kept.

Column: 13287_2022_Article_3133.nxml--Unnamed_0
Caption: 260 nm was measured according to the manufacturer’s instructions (Thermo Fisher Scientific). In a **1**  Sequences of primers for real-time quantitative PCR analysisGeneFOXA118SCOL1A1OPNRUNX2SP7
Genes (5): FOXA1 RUNX2 COL1A1 SPP1 SP7
